Gene lists read by software from the paper's tables and supplementary files (Rummagene). Names were converted to human gene symbols, whatever the organism studied; row order is not kept.

Genes (5): GDNF, IL10, IL6, MT-CO2, VEGFA
Column: 12974_2016_Article_698.nxml--Gene
Caption: triplicates using specific primers and hydrolysis probes for the target genes listed in Table **3**  Details of the primers and probes used in the studyVEGFGDNFIL-6IL-10IFN-γCOX2iNOS

Paper: PMC5006495
